Source: Rummagene, which extracts columns of genes from supplementary tables. Genes are given as human symbols even where the study used another organism, and not in the table's order.

Genes (297): ABL1 ABL2 ABRAXAS1 ACTG1 ADGRA2 ADGRL3 AFDN AFF1 AFF3 AKAP9 AKT1 AKT3 ALK AMER1 AR ARFGAP3 ARID1A ARID2 ASXL1 ATM ATR ATRX AURKA AXL BAP1 BCL11A BCL2L2 BCL3 BCOR BCORL1 BCR BIRC5 BLM BMPR1A BOD1L1 BRAF BRCA1 BRCA2 BRD3 BUB1B CACNA1E CARD11 CASP8 CCN6 CD74 CDH1 CDH11 CDH2 CDH20 CDH23 CDKN2A CDKN2C CHD5 CHD7 CIC COL1A1 CREBBP CRTC1 CSF3R CSMD3 CTDNEP1 CTNNA1 CYP2C19 CYP2D6 DCC DDR2 DDX3X DIS3 DNAH9 DOT1L DPYD DST EGFR EGR1 EML4 EMSY EP300 EP400 EPHA3 EPHA5 EPHA7 EPHB6 ERBB2 ERBB3 ERCC1 ERCC3 ERG ESR1 ETS1 ETV4 ETV6 EWSR1 EXT2 EZR FANCC FANCD2 FANCE FANCG FANCL FGF10 FGF23 FGF4 FGFR2 FGFR4 FIP1L1 FLCN FLT1 FLT3 FLT4 FN1 FOXL2 FOXO1 FOXP1 FUBP1 FUS GABRA6 GATA2 GATA3 GDNF GID4 GNAS GPANK1 GRIN2A GRM8 GUCY1A2 H1-3 HCAR1 HGF HOXB13 IDH2 IGF1R IGF2R IKBKB IRF4 IRS2 ITGA9 ITGB2 JAK1 JAK2 JAK3 JARID2 KAT6B KDM5A KDM5C KIT KMT2B KMT2C KMT2D KNL1 LRP1B LZTR1 MAF MAFB MAGI1 MALT1 MAML2 MAP2K2 MAP2K4 MAP3K1 MAPK1 MAPK8 MARK4 MCL1 MECOM MED12 MEF2B MET MLH3 MLLT1 MLLT3 MMP2 MN1 MNX1 MRTFA MSH3 MTOR MTRR MUC1 MYB MYCL MYH11 MYH9 NCOA1 NCOR2 NF1 NF2 NFE2L2 NKX2-1 NLRP1 NOTCH1 NOTCH2 NOTCH4 NSD1 NSD2 NTRK1 NTRK2 NUMA1 NUP214 NUP93 NUTM1 PALB2 PARP1 PAX3 PAX8 PBX1 PCDHAC2 PDE4DIP PDGFRA PDGFRB PER1 PHLPP2 PIK3R1 PKD1L2 PKHD1 PLEKHG5 PML PMS2 POLD1 POLE POU5F1 PRDM1 PRDM16 PRKAR1A PRKDC PSIP1 PTCH1 PTPRD PTPRT RAD50 RAD51 RAD51D RALGDS RARA RECQL4 RET RNASEL RNF2 RNF213 ROS1 RPL22 RPN1 RPTOR RUNX1 SDHA SETBP1 SETD2 SH2B3 SMARCA4 SMARCE1 SMC1A SMO SNX31 SOX10 SPEN SRSF2 SS18L1 SSX1 STAT3 STK11 STK36 SUFU SUZ12 SYNE1 TBX22 TCF7L1 TCF7L2 TCL1A TERT TET1 TET2 TET3 TFE3 THBS1 TLR2 TLX1 TMEM216 TMPRSS2 TNK2 TOP1 TP53 TPM3 TPR TRIP11 TSC1 TSC2 TSHR TYK2 U2AF1 UBR5 UMODL1 WT1 XPC XPO1 ZMYM3 ZNF703 ZRSR2 ZSWIM4
Column: 40478_2022_1362_MOESM2_ESM.xlsx-chordoid_mutations-Hugo_Symbol; 40478_2022_1362_MOESM2_ESM.xlsx-chordoid_mutations-SYMBOL
Caption: allelic frequency (VAF), mean read depth and clinVar annotations are provided in Additional file **2**  Additional file 2: Raw annotated variants detected in chordoid meningiomas

Paper: PMC9020042
